Paper: PMC8270845 (part 4 of 7)
Gene lists read by software from the paper's tables and supplementary files (Rummagene). Names were converted to human gene symbols, whatever the organism studied; row order is not kept.

Column: 401_2021_2322_MOESM3_ESM.xlsx-Tab_4-Tab_4_Primary_neuron_marker_genes
Caption: Supplementary file3 (XLSX 1109 KB)
Genes (1032): ASPA, CARMIL1, CLSTN3, IL1RAPL1, SPTBN4, TMEM132D, ARHGAP44, BTBD3, CLDN11, EPHB1, APLP1, ZDHHC20, FSTL5, MAP7, RNF130, TMTC1, MOBP, FHIT, SLC44A5, PRKN, ADGRL2, CERCAM, NIN, CSMD2, SEMA3B, FTH1, MICU1, NRCAM, AHI1, GRIK4, LIMCH1, NCALD, LIFR, RDX, PLPP3, PPP3R1, KCNMA1, SECISBP2L, TUBA1B, GATM, PACS2, MDGA2, SLC1A3, ZCCHC24, EVL, PSAP, LIPA, FARP1, OSBPL1A, DDR1, FUT9, SGSM1, KLK6, EPHA4, GOLGA7, CACNA1A, RBFOX1, SYBU, ZMAT4, FAM171A1, PLCXD3, SLC9A9, PLEKHA5, MBD5, COL4A5, MAN2A1, DNM1, SELENOW, CREB5, ERC2, SV2A, SLIT2, ENC1, RNASE1, OXR1, HIVEP2, KIRREL3, FNBP1, MAP2, PCDH11X, PRRG1, CYTH3, HOMER1, NELL1, DAAM2, FRMD3, PLPPR1, MPPED1, PCDH9, PEX5L, SLIT3, PI4KA, JAM3, MAGI1, NDRG4, PCLO, EPHA5, TBL1X, LDB3, CELF5, LRFN5, GNAS, RBFOX2, ANKS1B, DGKI, PAK5, ANKRD6, DOCK3, TARBP1, ACTN4, AMER2, WWOX, CPQ, LPAR1, GRM3, TRPM3, TMTC4, CLIC4, QDPR, DLGAP4, GALNT11, TNIK, STRBP, CDC14B, CCDC88A, CTNNA1, PDE1C, NMT2, SPATA13, NEGR1, BCL11A, COLGALT2, BACE1, RAB3B, PICALM, FXYD6, DPYSL2, PPM1L, CDK14, FOXN2, SLCO3A1, UNC5C, C10orf90, ITGA2, CACNB2, PHACTR3, RIMS1, H3-3A, PTPRB, CCDC30, PRKCB, PLLP, MRTFB, ADCY1, SOS1, BCL11B, MYH10, GPATCH8, DKK3, RAP1A, SYT1, BAZ2B, GNAI2, DTNA, KCNB2, PCNX2, SCN3A, CDH2, TMEM108, KMT2A, ABCA8, NCKAP5, RUNDC3B, NSF, CDH20, FRMD5, C8orf34, OSBPL8, XKR4, CELF4, GNAQ, HNRNPK, SORCS3, REEP3, SPHKAP, TMEM59, OSBPL6, HHATL, DST, GAPDH, FOLH1, MAGI3, RHOB, CHSY3, R3HDM1, CAMK4, TSPAN7, DENND5B, HIVEP1, CERS2, NDE1, CACNA2D3, PPP1R9A, CDH9, RNF13, DIRAS2, CAMK2G, DGKG, PPDPF, ADIPOR2, ERBB4, SLC48A1, SOX5, DICER1, BMPER, DPY19L1, NTM, FBXO7, PAK3, CPM, GRIN2A, MYO6, UNC80, CACNG8, APOD, TMTC2, PRKCE, ADK, TTYH2, PACRG, ATP8A2, MAP1B, CPD, PTPRN2, AGPAT4, SCAI, USP9Y, ACTB, FOCAD, FA2H, KCNH7, ADD2, ZNF385D, SLC22A15, DPYSL5, SASH1, KLHL32, MOSMO, MAP4K5, PDE8B, PLXNA2, EIF1, TSHZ3, ARHGAP21, CSRNP3, GAP43, PHLDB1, PTPN4, CCBE1, ADGRB3, CTNND2, USP54, TOX, MAST4, PHACTR1, SLAIN1, PDE4D, PLIN3, RETREG1, NTRK3, ADGRL1, CD9, MYO1D, CABP1, CTNNA3, CAMK1D, GALNT17, SLC4A10, HECW1, FGF14, SUSD4, AAK1, TXNIP, GALNTL6, VRK2, NPTN, KALRN, RAB30, MYLK, SPARCL1, ATP2B2, ARL6IP5, SULF1, C1orf21, TBC1D12, MYRIP, DLGAP2, RPS6KA2, STAU2, TSC22D4, MTUS1, CDK5R1, PREX1, LITAF, HS3ST2, MMP16, SRRM4, CNTNAP5, DOK6, NETO2, HS3ST4, HBS1L, YWHAH, LARGE1, KCNH8, CPEB3, SHC3, RXFP1, TRIM2, LRRC4C, FER, ANAPC5, ARHGEF10, SLC44A1, ELMO1, MGAT4C, ROCK2, ZNF638, VPS13A, PLCL1, TAFA2, RIN2, CALN1, SORBS2, ZNF280D, EDIL3, PPM1H, ATP6V0A1, DACH1, PHLPP1, CNTN5, HIP1, TIAM2, GAB2, NMNAT2, RGS7BP, YWHAZ, CMSS1, SLCO1A2, UGT8, GLTP, NRXN1, APP, DLG2, DOP1B, MLIP, BICD1, UBE2E2, UBB, RFTN2, KIFAP3, DLGAP1, GNB5, SCD5, PCDH11Y, CACNA1C, APBB2, TENM1, CDH6, MCF2L2, GNG7, MEF2C, SATB2, WDFY2, SCARB2, CACNB4, KCNQ3, SYNPR, YPEL2, SGK3, RAP1GAP, CYFIP2, STXBP1, EFNA5, GNAI1, ELAVL4, ADAM23, GMDS, SLC24A2, FOXN3, PSEN1, THY1, MXI1, DNER, LRCH1, SORT1, RASAL2, MAP3K5, SH3D19, GPRC5B, SNAP91, FAR1, ATG4C, ADGRV1, KIF21A, PTN, SLC8A1, DCC, OLFM3, ARHGAP32, SNX1, ITPKB, CDKL5, BCAS1, LTAP1, PEBP1, ZNF536, GFOD1, DDX17, SGK1, RGS7, CELF1, FYN, NSG2, PLD3, HERC1, HSPA12A, SMOC1, NPAS3, MT-CO3, GABBR1, NRGN, CACNA1D, NEDD4L, SLIT1, FBXW7, MACROD2, RNF24, DNAJC6, FAM171B, ZFPM2, PLP1, SNAP25, CDH12, EVI2A, GPM6A, SOX10, RAPGEF4, HIVEP3, DNM3, SCN8A, LPGAT1, CLSTN1, NOS1AP, CADPS, ITCH, CSMD1, HEPACAM, ICA1L, CD81, SH3GL2, MT3, SEMA3A, FRMPD4, PLCL2, PLEKHH1, PEA15, ACSL1, SOX8, HSPA2, LRP1B, SPTLC2, RPH3A, CDK18, MPC1, SGIP1, SLC2A13, MAPK10, CD82, PEG3, EHBP1, LMTK1, TF, YWHAB, CDK19, NAV3, ATP2A2, ZHX2, SCN3B, GRIN2B, FRAS1, CARNS1, CBR1, SLC17A7, MARK1, DOCK5, GABRA1, GPR37, ATRNL1, GRIA1, NPC1, CLASP2, QKI, PCSK5, CAMK2A, NUDT3, ZEB2, ZFYVE16, H3-3B, KHDRBS3, DYNC2H1, RAD51B, ASIC2, CDH11, ADGRL3, PCSK2, DMD, WDR17, CMIP, FNBP1L, KTN1, FAM13C, BBX, PMP22, NCOA7, CACNG3, PXK, CADM2, MAML2, GDA, NDRG2, SPATS2, XKR6, CNP, RPS2, KCTD16, RABGAP1L, TRPS1, SNPH, MT-ND1, LANCL1, PGM2L1, ACTN1, CADPS2, ANKIB1, DSCAM, SLC35F3, TMEM130, FMNL2, NRXN2, TTYH1, SPATA6, CYRIA, ZBTB20, GJB1, FRMD4B, DAAM1, GARNL3, TANC2, ARL8A, MBNL2, PRICKLE1, NBEA, KCTD1, CNTN4, PIP4K2A, KAZN, PAQR8, KIDINS220, RGS6, BAIAP2, GPM6B, FDFT1, FRMD4A, PTPRT, RTN3, PTMA, GNAL, CLDND1, SPIDR, HNRNPDL, ADAMTS4, EPB41L2, ALCAM, TNRC6A, BIN1, USP11, TENM2, ATP8A1, ASAP1, SEMA3E, PPP2R2B, GPR155, TMED10, PDE4DIP, NLGN1, UBL3, MEGF10, B2M, CERS6, RAD9A, CRACDL, DENND5A, GRIK3, FRYL, KAT2B, KHDRBS2, NALF1, CREG2, RAPGEF5, MCTP1, FZD3, ATP10B, CAP2, CTSD, WASF1, POLR2F, LAMP1, ZFYVE9, CDKN1C, GABRB3, ENPP2, DYNC1I1, SLC35F1, ERC1, ROBO2, GABRB2, TRIM9, KIF6, CMTM5, MLLT3, MNAT1, OPCML, EXOC6, THRB, PTPRK, GPHN, KLHL4, CELF2, FBXL2, LHPP, CDH13, KIF5A, PTPRD, PPP2R2A, SGCZ, GLUL, CCSER1, SIRT2, MSI2, TJP2, CDH18, TESK2, PJA2, CSMD3, KCNIP4, EEF1A1, P2RX7, CLMN, ITGB8, ELL2, EIF4G3, IDS, IQCJ-SCHIP1, ADCY2, RASGRP3, RAB40B, LRFN2, CLSTN2, PRUNE2, LRRC8D, RBPJ, BCL2L14, VSNL1, SYT7, ATP2B1, STMN2, ASTN1, NRG3, GPR158, MYCBP2, HHIP, ATP2B4, NAALADL2, CHRM3, MBP, GABRG3, NDFIP1, RAP1GAP2, SCMH1, VWA1, KCNB1, PLCB1, SLC25A13, POU6F2, FEZ1, GABRB1, CNTN2, LPP, KIAA1549L, CTNNA2, SHTN1, MSRA, CALM1, PRKAR1B, GHR, TTC3, UNC5D, NRG1, PPP1R14A, CNKSR2, SYN2, WIPF1, PLAAT3, SERINC5, WSB1, BRINP3, TCF12, SMYD3, SHROOM4, LDB2, BASP1, SCN2A, TLE4, PTBP2, PTPN13, PDE8A, SIDT1, FRRS1L, DAB1, AMPH, UCHL1, HECTD4, NKAIN2, PPP3CA, FTL, RIMS2, MT-CO1, HS6ST3, LGR5, TSC22D1, NCAM2, KCNQ5, SEZ6L, FAM124A, SV2B, ZNF804B, RYBP, ABCA2, SH3GL3, GRM5, SIPA1L1, LAMP2, FBXL7, CAMK2B, INPP4B, DOCK10, RTN1, SYP, PRR16, ACER3, KMT2C, TUSC3, PCSK6, RPS11, CHPT1, CACNA1E, GAB1, ARHGAP26, LRRC7, PTGDS, GRIA3, MAG, FLRT2, NEO1, MAP4K4, WDR20, EXT1, MAP2K4, GUCY1A2, STXBP5, RALYL, SPP1, OPALIN, SLC12A2, PLEKHB1, SDCCAG8, CEP112, NDRG1, KLHL24, PLD1, PIEZO2, VCAN, FUT8, CHN1, CAMTA1, EPB41L4B, OLFM1, FADS1, CNTNAP2, NELL2, DGKB, DOCK1, GRAMD2B, RHOBTB3, FAXDC2, ENDOD1, ABI2, SYNPO2, TTLL7, PADI2, SUN2, ANO4, RBFOX3, PTP4A2, PACS1, SEMA6A, GRID2, LHFPL6, HSPA1A, PKP4, RIT2, ELAVL2, RPL41, TOP6BL, GREB1L, TSHZ2, PREX2, PTK2, PARD3B, KANK1, CNTNAP4, CAMK2D, MYRF, ARAP2, CALM3, EPB41L3, GSN, LRRTM3, TMEM87A, HECW2, CDHR3, SPOCK3, HNRNPA2B1, ATP6V1A, KIAA0319, RHOA, AKT3, SCD, ERBB3, CRYAB, PREPL, RASGRP1, PRRT2, GRIA2, AHCYL1, OLIG2, RNF220, CEP126, CHN2, CADM4, SLC39A11, SNTG1, KCNJ3, SVOP, PTPRR, ANKRD30BL, SNCA, ARPP21, SYT11, PRKG1, RYR2, TTC39C, SPARC, ZFYVE28, ATXN1, TRIO, FGF12, PAK1, MTDH, ARL15, ERBIN, REEP1, SYNE1, LMO3, FGF1, BRINP2, PDZD2, KIF13A, ELOVL1, ARHGEF12, NENF, SYNJ2, SEC24D, STXBP5L, ENOSF1, EPS15, SORCS1, PTPRG, CACNA1B, SNRPN, PDE4B, PTPRO, RTN4, PBX1, DCLK1, ZNF451, NRXN3, NCAM1, LMO4, CPE, TPT1, SDK1, CHL1, PPM1E, MYO1E, TUBA1A, NGEF, LSAMP, EPN2, GRIP1, SEMA4D, MOB3B, CNTN1, FGFR2, ABLIM2, PARP8, TIMP2, YWHAG, ITPR1, NT5DC1, LRRFIP2, MICAL2, RPS23, CNDP1, PRICKLE2, SPTAN1, RPS9, ABR, BRINP1, SIK3, ARHGEF2, CACNG2, FBXL17, CDK6, TRMT9B, FOXO1, CLMP, MAL, DPP10, TJP1, GLDN, KIF13B, HCN1, ZFHX3, RNF144A, PRKAG2, PDE10A, SATB1, TMEM232, ANK2, KCND3, ZDHHC9, HIPK2, KCNJ6, ATP9A, ATXN7L1, DPYD, RYR3, TMEM165, NTRK2, EIF4A2, NLGN4Y, SLC5A11, TMEM63A, TUBB4A, GABARAP, HTRA1, EFHD1, MOG, IQGAP1, MAGI2, CATSPER2, GRIK2, TMEM144, CCDC57, YWHAQ, SELENOP, HSP90AA1, LY6H, FOXP2, BMPR2, SLC6A1, KIAA1217, ST6GALNAC3, AGBL4, PRR5L, FAM107B, PDZRN4, MYT1L, SHANK2, MARCKSL1, STMN4, ANLN, GABBR2, MVB12B, RUNX1T1, DLG1, SPOCK1, TMBIM6, OLIG1, NPTX1, ZNF385B, LRRTM4, CDH10, DOCK9, ERMN, RPL28, WNK2, S100B, GRM7, NAPB, SETBP1, ST18, RORA, FAM135B, RHOU, RPL10, PRKAR2B, AGTPBP1, DIP2B, PPFIA2

Column: 401_2021_2322_MOESM3_ESM.xlsx-Tab_4-Unnamed_6
Caption: Supplementary file3 (XLSX 1109 KB)
Genes (1416): MED13, SLCO3A1, LAMP1, SH3GL2, NPTX2, LRRC8D, SPINT2, PCSK2, USP5, SOX6, G3BP2, TMEM63A, PLCL1, ARHGAP21, GNAI1, ALCAM, PRKG1, CAMKV, SYT5, SIPA1L3, TTC3, ATP8A2, CYCS, DYNLL2, MT-CYB, FAR1, DPY19L1, RHOBTB3, ADGRL1, SUMO3, MTMR6, FAM169A, PKM, RHEB, CNTN1, ENOX1, CLU, ATM, NAV1, ATP8A1, PCDH17, CALY, ANXA6, ATG4C, TCEAL2, HMGCS1, DENND5A, PPP1R14A, CNTN2, NEFM, GLG1, ENO2, FAM107B, PHACTR4, RTN1, NDRG2, LDHB, PICALM, ATAD1, TPRG1L, CACNG8, TMEM14A, MT-ND1, KCNK1, LAMP2, KIAA0513, ARPC2, AAK1, SPARCL1, COL4A5, USP32, HHATL, SNX10, ATP2B3, CAMK1D, AGPAT4, SV2B, HPCA, KIF6, RHOU, SGCD, KLHL4, CACNA1E, PHLPP1, SLC39A11, KIF1A, CA11, HNRNPC, CELF2, FGF1, MRFAP1, KMT5C, WDPCP, MYRF, PHACTR3, CAMK2A, QDPR, ZDHHC20, PLEKHB2, NAPEPLD, YWHAQ, EFHD1, MYO6, CLIP3, TSPAN3, NAV2, MT-CO1, POLR2F, BBX, ATP6V0E2, ACSL3, NBEA, XYLT1, GLS, HK1, ADIPOR2, FCHSD2, HNRNPA3, JAM3, SLC35F1, ELAVL2, CDC42BPA, RBPJ, DOCK1, CBX6, SET, MT-ND4, LRCH3, SORT1, OXCT1, WASF2, RAB11FIP3, PCMT1, ACTR2, IDS, GRIN1, CCND2, PLEKHH1, PTGDS, LHPP, MATR3, CLDN11, LPGAT1, MAGED1, TJP2, MDH1, MOBP, PAFAH1B1, SYT1, AP2B1, FAM13C, TUBB4A, PPP3R1, YWHAZ, NREP, WDR47, UGP2, SLC25A4, TLE5, MTUS1, PRRC2B, NPM1, MYLK, PLP1, STAG1, GABBR2, MON2, TUBA4A, BEX4, FOXN2, PTN, VTI1A, AKT3, PPP2R2B, SLITRK1, POLK, HOMER1, NCAM1, RNASE1, HMGCR, DPP10, DPYSL5, SERPINI1, KIRREL3, SLIT1, RAB2A, UBB, NENF, GABRA5, ABCA8, CAMKK2, TJP1, RNASEK, RNF220, DYNLL1, TMEM130, MAGI1, PARD3, CTSD, WBP2, PURA, BACH2, MAPK8IP2, TNRC6A, PGRMC1, HSPA9, CAMK2B, COX7A2L, SOD1, KLC1, NEMF, ZNF365, CHGA, ADARB2, ARF1, HOPX, GJB1, TOP2B, MBNL2, RORA, PLA2G4C, RAB30, HINT1, PTBP2, MAML2, MT3, UGT8, VRK2, ATG7, MLLT11, TERF2IP, GOLGA4, EIF4G3, TOMM70, PEBP1, RPS6KA5, IQSEC1, RPL7A, NGEF, TMEM132B, SPATA6, SLC27A1, CCT6A, SEZ6L2, CDKL5, TMX4, PHF20, ATCAY, SKP1, DDR1, RAP1GAP, CLSTN3, LRRC4C, WDFY2, PPP1R16B, PINK1, PPP1R12B, SASH1, SYT11, FEZ1, ZHX3, FBXL7, HIP1, ATP6V1E1, ISCU, GRM3, PLXDC2, NUCKS1, ATE1, ATP1A1, LMBRD2, FAIM2, GABRA1, ZHX2, ATP1B1, VGF, CNIH2, SIRT2, GABRB2, UBE2E2, CNP, MICAL2, PSAP, WSB2, ZDHHC14, ROBO2, NPTN, GPI, NPC1, STMN2, SERINC1, CYRIA, RALYL, ATP6V1F, IQGAP1, ATP2B1, ACTG1, ATP6V1D, PREPL, EEPD1, HEPACAM, ANAPC5, YWHAG, RALGDS, SELENOP, SCARB2, EIF1AX, UBA1, TBL1X, PCSK1, TNIK, NDFIP2, AASDHPPT, ARID4B, ITFG1, UTY, CHRM3, NARS1, SYN1, SCAMP1, DPYD, APBB2, DHFR, AGAP1, GPM6A, SVOP, YWHAB, MBNL1, CPE, MGAT5, KIF3C, SCG5, ATP6V1G2, EIF5, SIK3, SEC62, TMEM144, NRGN, RHBDD2, AGTPBP1, NECAB1, NAIP, TMTC4, TMEM35A, KIF13B, RAB3B, GSTK1, ATP9B, SNCA, SELENOW, PRKN, ARHGEF7, ZNF644, THY1, SLC22A23, CRYAB, QKI, DLC1, C10orf90, OCIAD1, GLTP, SDCCAG8, H3-3B, DOCK5, SEMA4D, DOCK4, CCSAP, MT-CO2, ANLN, DMXL1, LGR5, SHROOM4, REEP3, HECW2, PEX5L, PNMA1, GRINA, PKP4, CADM3, HSP90AB1, SLAIN1, UQCRB, SPTAN1, NSMCE2, NDE1, SPTBN1, MYO1E, SH3GL3, RAB1A, AMER2, FEM1B, SOX8, TMOD2, CCAR1, ATP5F1B, SEC14L5, SNAP91, OTUD7A, FMNL2, IPCEF1, CEP83, CREG2, PAQR8, BRAF, COXFA4, HSPA2, FAM124A, ALDOC, NRN1, FER, ELOVL1, MLLT10, MBOAT7, PPP6R3, YWHAH, PEG3, PPM1L, KCTD8, ITPKB, MARCKSL1, QTMAN, CHGB, ABCA2, USP22, SCD, THRB, B4GAT1, CD59, ATP2B4, ATP9A, KMT2E, GFOD1, NDUFA5, NMNAT2, CAMKMT, SCAMP5, HDGFL3, ARL4C, CX3CL1, BCL2L2, ZCCHC7, LY6H, PAK1, KRAS, RDX, COBL, TTLL5, MBOAT2, SSTR2, PIP4K2B, CADM1, GRIN2B, CTSB, USP47, CTSF, VWA1, GUCY1B1, DYNLRB1, SNN, FAM171A1, HYDIN, MYCBP2, SOD2, DUSP3, LIMCH1, ERBB4, PBRM1, H2AZ1, MBD5, MORF4L1, PNMA8A, FUT8, KDM4C, SPOCK2, EIF4A2, OLIG2, RNF11, NSG2, DNAJC1, ATP1A3, CD200, SYT4, PAM, CCK, MAP4K5, PRKAR1B, EFNB3, ANKRD44, ATP6V1H, PHF24, FAM3C, PSME4, ANKS1B, LSAMP, NFIC, LMO3, LDLRAD4, NPTX1, ANO4, PTK2B, CAND1, RTN4, BTBD10, SLC60A1, CALM1, ZFAND3, DPP6, PDZD2, TUSC3, ROCK2, RAD51B, SORBS2, SYN2, FRMD4B, TRA2A, SARAF, SLC6A1, PAK5, KLHDC3, HIGD1A, TPI1, VPS35L, GMFB, GRIN2A, P2RX7, ITPR1, REEP1, DCTN1, MAPK9, FXYD6, CACYBP, ZBTB7A, PIP4K2A, NFASC, MXI1, EXOC6B, PFKP, GABRG2, RTN3, RYR3, PGAM1, MYT1L, RALGAPA1, FGF12, GRSF1, ROBO1, DICER1, KCNAB1, NFIA, KLK6, OLFM1, MAP2K1, SUMF1, DKK3, YPEL2, ADAM23, LDHA, ATP6AP1, SGMS1, NCKAP1, HIVEP2, NBL1, PTMS, GHITM, CHN1, MLF2, AIG1, RERE, CEND1, FZD3, CDKAL1, GABARAPL1, KCTD16, SNCB, CPQ, MAG, NALF1, ZNF483, GAB1, MACF1, PITHD1, TESK2, ZNF451, FAM222B, PITPNC1, MYO1D, KCNJ3, APBB1, USP11, AARS1, GDA, PGAP4, LIPA, KAT2B, FNBP1, SYP, TUBB2A, OXR1, NEFL, CHST1, RBM26, VCAN, SULT4A1, FHIT, WASF1, CREB5, DOCK9, GSK3A, MAPT, EAF2, MORF4L2, RFTN2, GPRASP1, MTMR9, KDM6A, CUEDC1, ITGB8, BEX3, TSPYL1, NECAP1, CDK5R1, ABI2, SLC12A5, MTDH, SCOC, SAMD12, TMEFF2, DNAJA1, EPB41L1, PIANP, MTSS1, COX7C, KCNQ5, AKAP6, BCAS3, TBC1D12, DCLK1, SPOCK3, CLIP2, GAPDH, SLC48A1, NRCAM, SHC3, UNC5C, MAGEH1, PTPN13, PURB, CDC42, PCDH9, PSMC1, TSPAN5, SLC39A10, ARPP21, DNM2, PNMA2, MTURN, ARHGEF10, DIRAS2, CDH20, TMC7, CBR4, SLC9A9, MVB12B, PBX1, KIAA1958, KCNH8, COLGALT2, DTX3, RIMS2, SNX29, ADAMTS4, CLTC, SLC38A1, GPHN, FTH1, UBC, FBXL16, RAB6B, PTPRN2, OLA1, TUBB, TOX, SNX1, STXBP1, PPP2R1A, LRBA, FLOT1, APLP1, CLSTN2, MAL, SORL1, RASGRP3, AUTS2, ATXN7L3B, NALCN, BPTF, CASK, L1CAM, NCAM2, HSPA8, WDR70, NAP1L3, HOOK3, GALNT13, ERMN, RAP2A, PAK3, LIFR, DNER, MARCKS, RNF187, UBE2V2, LARP1, ADCY1, ATP2B2, RUFY3, MSI2, AGO3, NAP1L2, EVA1C, PTK2, ACER3, RBFOX1, PLK2, ANK3, CDIP1, CELF5, GNB1, MAP4K4, ZFYVE16, NPTXR, TOMM20, PPT1, PPP2R2C, CACNA2D1, ID2, TRPS1, CAP1, PREX2, PNMA8B, PRKAR1A, PFN2, GAP43, FOXO1, ATP10B, CTXN1, IL1RAPL1, RFK, ENOSF1, ZDHHC9, PGBD5, L3MBTL4, DNM1, GPM6B, ENDOD1, FAXC, TM2D3, CALM2, HPCAL4, RNF170, ARL6IP5, UQCRC2, GRIA1, OLIG1, TCF4, SOX10, ATP6V1G1, FOLH1, APLP2, NCDN, KIDINS220, ELF2, MACROD2, NUDCD3, ATP5PB, BEX1, CANX, MEGF9, SLC30A9, TMSB4X, RGS4, AP1S1, DOCK3, CLMN, SPRYD3, PDE4B, RBM6, HLF, ASTN1, PADI2, COG5, NAP1L1, REV3L, CSNK1D, RNF130, MEIS2, SH3D19, YWHAE, TTLL7, GLDN, OSBP2, NEO1, UBE2B, FKBP1A, PTPRT, PHIP, PRRT1, TSPYL2, RAPGEF5, MRTFB, LINGO1, ATP2A2, PEG10, UVRAG, SCN2A, RPL31, MTPN, CPNE5, CMTM5, MAPK1, SPAG9, EPN2, KANK1, TF, PTPRK, CNRIP1, PGM2L1, MAST3, FERMT2, ADK, NAP1L5, IMMT, MKLN1, OPCML, NDUFS2, MARK3, CHL1, CAMK2N1, PGK1, CARNS1, FGFR2, VDAC1, TRIM2, EIF4G2, NUDT3, ENSA, MYO10, PREX1, RNF13, PDS5A, SEZ6L, OPTN, EPDR1, CPM, POGZ, RPH3A, PAIP2, RIN2, LDB2, FRMD5, LMTK2, ST8SIA3, ITCH, ERC2, NEDD4L, ATP5MJ, DIP2B, ABAT, ATP6V1B2, CCNI, PDP1, VDAC3, AZIN1, BCL11A, SGTB, SLC8A1, SCN2B, CLASP2, CARF, HPRT1, SCAF11, N4BP2L2, MADD, NAPB, APP, CLSTN1, PPIA, NLGN1, HACD3, PLPP1, ARID1B, SGK3, TGOLN2, FRRS1L, BTBD8, KAZN, GATM, ADD2, SEMA5A, SCG3, PRDX2, DENND4A, WIPF1, CDK6, NRG3, UBR1, ARL6IP1, LRRFIP2, TPM3, TXNIP, TNRC6B, REEP2, ACVR1B, CHN2, DST, RCAN2, PLD3, ATP6AP2, BCAP31, NELL1, ZKSCAN1, DYNC1I1, ATP6V1A, ZBTB16, GLRB, PLD1, DLGAP1, ATP6V0A1, TTYH2, GSN, NDRG4, GLUL, LDB3, DYM, ETNK1, CERS2, KLHL32, TRAPPC9, OTUD7B, SUB1, VSNL1, CAPZA2, ATP13A2, MAP2K4, SYT7, ADD3, GRIA2, FYN, DOCK10, BASP1, SBF2, KCNQ3, PRPF19, ACTB, KIF3A, GABRA3, ARHGAP32, MBP, SETD2, APOD, BLCAP, PTPRD, NTM, EVI5L, BCAS1, TMEM165, ZFAND5, PLIN3, PEA15, CNTNAP2, TOLLIP, CAPNS1, ACSL1, CHCHD10, GABBR1, RAB6A, CDH18, WSB1, VPS13B, AP2M1, NDRG3, INA, GDI1, SYNGR3, TAX1BP1, CNKSR2, PCSK6, PPP1R21, STX1B, SCRN1, GDI2, SRP14, SIRPA, EEF1A2, SLC25A13, NFE2L1, CFL1, ELMO1, DDX24, FNBP4, PIK3C2B, CTNNA3, SNRPN, STX1A, MEGF10, GPR155, SESTD1, RCN2, PLEKHB1, CSDE1, PRKACB, PI4KA, PLPPR4, SNAP25, FRMPD4, TMEM87A, MOAP1, VPS35, PRNP, XKR4, PACSIN1, MYH10, SLC1A3, SCN3B, CDK19, ZNF536, NT5DC1, EPC1, ANKIB1, PRR5L, PUM1, TSPAN13, GNG2, HSPH1, FAF1, ADGRB3, UBE2N, KIF5C, PCLO, PDE8A, FRYL, CALM3, MAP1B, CD9, VAMP2, ZNF385D, KIF21A, ZNF638, ZNF280D, SLC2A13, UQCRH, SLC5A11, CSRNP3, ARMCX3, DSCAM, CTNNB1, ST18, KIF1B, IDH3A, ST13, KDM2A, PPP3CA, BAIAP2, FRMD4A, RAB3C, CDKN2D, SMYD3, CLDND1, TRIM37, MAL2, SLC4A10, PARD3B, BIRC6, DLG2, GNAS, OAZ1, PHYHIP, EPHA4, MAP2, MT-ND2, KHDRBS3, STX8, RTF1, PLLP, AOPEP, MAP1LC3B, NDRG1, BEX2, ENC1, NRXN1, CDC50A, EVI2A, SCD5, RTL8C, ACTN1, PKD2, CRYM, HSPA12A, NCALD, MYO9B, BCL11B, STMN3, ATP6V1C1, MAGI2, SHTN1, TMSB10, ELL2, NELL2, EPB41L2, THRA, UBE2QL1, SEMA3B, CRIM1, PRKCA, GAB2, KCNB1, PLPP3, GUCY1A2, TSC22D1, SORBS1, TSPYL4, TUT4, ARFGEF3, FAXDC2, GRID2, CCDC88A, DSCAML1, CD82, FTL, CACNG3, NOS1AP, BMPR2, CDKN1C, PTPRN, CDK18, RNF144A, ZBTB20, MOG, GNG7, ASTN2, HTRA1, DPYSL2, WASF3, SSBP3, SPTLC2, KIAA1549L, OSBPL9, BAZ2B, CLCN4, TCF12, NEFH, PXK, CEP85L, DDX17, SPP1, GRID1, MTCH1, PRRT2, ARAP2, GPR37, TUBA1B, PIEZO2, ARF5, EPB41L3, SLC7A14, RAN, NEGR1, APMAP, SLC8A2, ZNF652, IGSF11, MAP3K13, ACYP2, SUN2, ATP6V0B, KIFAP3, CTTNBP2, CBFA2T2, LPAR1, ATP5F1A, CLPTM1, TSPAN7, DAAM2, SUMO2, ATL1, ATRX, UBE4B, NUAK1, NPAS3, HHIP, KMT2C, TUBB4B, SPATS2, B4GALNT1, USP54, GREB1L, UQCRHL, DTNA, FAM131A, GOT1, OGA, HSP90B1, BIN1, SSH2, TRIM23, CRMP1, MAPRE3, DNM3, CAMK2G, NCS1, REEP5, PRUNE2, CAMTA1, SLC6A17, TBC1D5, EFR3A, ERBB3, HSP90AA1, BSN, CNTNAP1, GPATCH8, CABP1, PMP22, BCL2L14, TAGLN3, TMEM9, USP34, AKAP11, C1orf115, STAG2, CELF4, CDK13, EFHD2, RASGRP1, PLEKHA5, ACTN4, NAALADL2, GPC5, SPG11, TCAF1, LPP, SATB1, NIPBL, DLG1, PLAAT3, ATXN1, KIAA1328, LRP1B, DTNB, TMTC2, PTMA, SERINC3, RAC1, WWOX, CMAS, ELMOD1, NUDT4, PCM1, SMS, SLC44A1, SPATA13, CADPS, SECISBP2L, MAP7, UBQLN2, GNAO1, STAU2, LITAF, ATRNL1, SLC22A17, UCHL1, DSTN, ARHGEF9, CD47, CERCAM, HPCAL1, SLC24A2, SGK1, DIP2C, KIF5A, ARF3, UBE2R2, SDCBP, CKB, PSEN1, ITGA2, NSF, CNDP1, COX4I1, GRAMD2B, PDE1C, CMIP, AMPH, LPCAT4, SV2A, ZCCHC24, BNIP3, CHD9, VDAC2, OPALIN, PRKCB, SCG2, CERS6, VXN, KALRN, SERINC5, SLC12A2, RICTOR, ELAVL4, FADS1, RYR2, ANKRD17, RPL4, PRRG1, SPECC1, MEF2C, PRXL2A, GPRC5B, NUDT21, ZEB2, GOT2, NEBL, FOXN3, SLC9A6, B3GALT2, RETREG1, IDI1, CUX1, PCSK1N, PSD3, PLCB1, ENPP2, DMD, USP7, PLPPR1, CYFIP2, SLCO1A2, ASPA, STRN, EPM2AIP1, FA2H, GNAI2, ADGRV1, DNAJB6, RAB3A, MOSMO, SLC22A15, PPP3CB, CDC14B, TBR1, ENO1, INSR, EID1, PJA2, RASGRF2, HNRNPK, BRI3BP, RPL15, CNTNAP4, SYT16, CRYZL1, GPR158, NTRK2, PHLDB1, SYNJ2, LMO4, CHMP4B, RPL41, STMN1, OAT, SLC17A7, GRIA3, PPP2CA, PACS2, ISCA1, DYNC1H1, ERBIN, HIPK2, SCN8A, ZBTB18, MAN2A1, FBXW7, NDFIP1, S100B, ARL8B, SMOC1, TUBA1A, MOB3B, SEMA6A, ATXN2, MT-CO3, SNU13, CDIPT, CAP2, SPARC, BMERB1, EDIL3, SLC25A3, KCNAB2, SYNJ1, SLC30A3, NKAIN2, OSBPL1A, PDK3, CNOT7, FAM171B, ST6GALNAC3, KIF13A, ARPP19, NCKAP5, PIK3R1, WDFY3, SYNGR1, CLIC4, TSC22D4, GABRB3

Column: 401_2021_2322_MOESM3_ESM.xlsx-Tab_4-Unnamed_12
Caption: Supplementary file3 (XLSX 1109 KB)
Genes (1046): NCKAP1, SCARB2, PADI2, CCNY, SYNJ2, KCNIP1, PRR5L, MYT1L, MAGI1, DOCK5, CALM3, NHS, ASTN2, NFIA, TJP1, SRRM4, PTPRK, IL1RAPL1, PBX1, CACNG3, PID1, GALNT17, KAZN, KIF5C, FXYD6, NFIB, CACNA1D, SCG3, SEC14L5, ST18, EFHD1, PTMA, FEZ1, RILPL1, ZNF385D, UBASH3B, FRRS1L, ACER3, CTNND2, LPGAT1, TUBA1B, RGS12, UTY, SCN8A, NSG2, R3HDM1, DOCK4, APLP2, MCF2L2, TMEM144, BCL2L14, ALK, FRAS1, VWA1, CYRIA, HEPACAM, DYNC1I1, MT-CO3, SPARC, SDCCAG8, EEF1A2, PLIN3, RBPJ, ARNT2, LAMP2, GPR158, TNRC6A, CACNA1C, LRP1B, SPATA6, ERC2, GAD2, GDI1, FAM107B, SPTBN4, ARHGAP44, CHSY3, PIEZO2, WIPF1, PLP1, LITAF, APLP1, AFAP1, ABI2, STXBP1, PMP22, INA, CHL1, MYLK, DLX1, SLC35F1, MEGF10, SPAG9, SPIN1, GALNTL6, GABBR2, ENDOD1, ASIC2, GLTP, MXRA7, ADARB2, PLEKHH1, TACC1, PHACTR3, VWC2, PKNOX2, BEX1, PTPRT, SIRT2, CRMP1, PSME4, KCNQ5, RBFOX2, ST6GALNAC5, DNM1, TBC1D12, CERCAM, ROBO2, NIPAL3, MACROD2, IQSEC1, SPARCL1, FOLH1, ADGRB3, LY6H, KALRN, PIP5K1B, TSPYL1, MAP4K4, NOL4, TLE5, FAM135B, TRERF1, AMPH, YWHAQ, SLITRK4, KMT2A, RIMS1, DOK6, DPYSL5, ICA1, ABTB3, GRIP1, PCSK2, EPN2, STMN2, ATP1B1, CCDC88A, ERMN, SLC12A2, PPP1R21, NRIP3, DSCAM, PLXDC2, ASTN1, OSBPL8, PSD3, TMTC2, TUBB2A, PURA, RAB3IP, TAGLN3, BACE1, RUNDC3B, GPHN, PIK3C2B, TESK2, FAM171A1, AUTS2, HDAC9, KIF21A, PTCHD4, ENTPD3, SH3D19, PIP4K2A, KLK6, STAU2, XKR6, SYNGR1, SCN3A, LSAMP, SMYD3, ARID1B, RAPGEF5, LAMP5, FGFR2, CELF1, RAB40B, SGSM1, GPLD1, ST6GALNAC3, ZKSCAN1, PCLO, NDFIP1, FTL, PRUNE2, FARP1, ABCA2, FSTL5, PTP4A2, FRYL, RAB30, TMED10, CLIP3, QDPR, TCF12, RIMS2, MAP4K5, ARID4B, OAZ1, NAPEPLD, MAGI2, SERPINI1, TUBA1A, CDK5R1, PHLPP1, GRIN2A, KCNH7, OXR1, GPM6B, SPHKAP, DAAM2, PLCXD3, KLHL24, ZDHHC20, NAP1L1, YWHAG, GABBR1, PLPPR4, KCNT2, PDZRN3, GAREM1, TSPAN7, ANKS1B, ZNF638, FRMD4B, MTSS1, ADAM22, TERF2IP, BCAS1, SYNE1, NDRG2, PEBP1, GABRG2, ZNF804B, CADM2, REEP3, VPS53, FAM171B, ADAMTS4, ERC1, GABRB2, GRM5, EFR3A, KIF6, NAV3, SV2C, LRFN5, CNTN2, SLC30A9, FRMPD4, KCND3, UNC80, ATP2B1, PKM, GPR176, GRIA4, CXCL14, XKR4, MAST4, EVI2A, LARGE1, SMOC1, CNTN5, WASF2, AAK1, ALCAM, IL1RAPL2, ATP6V1A, PRKG1, CELF4, PRNP, SLC24A2, GAP43, LRP8, SPP1, SLC4A10, PLAAT3, SELENOP, NAV2, INPP4B, LDB3, LIFR, ELAVL4, YPEL2, PGAM1, AP1S2, PACRG, RPH3A, PTPRN2, GABRA1, PDE4D, CNTNAP4, STXBP5, NAALADL2, RHOU, CLSTN1, OTUD7B, MT-CO1, PTK2, YWHAB, PRRG1, PLCB1, SORT1, ITGB8, COLGALT2, GRAMD2B, PCSK1N, HIP1, SLAIN1, KCNIP4, LGR5, IDS, BCAT1, IQCJ-SCHIP1, SCRN1, CHRM3, MAML2, MBP, CD9, KCND2, SCG5, SCAI, FGF14, CD82, SCAMP5, CLSTN3, GRIK2, SLCO1A2, EPHA6, DGKB, SPTBN1, ADIPOR2, NRG3, PPP2R2A, MDGA2, LRRTM3, NUDT3, NAPB, SLC22A17, NETO1, GPC5, CMIP, CACNA1A, CCNI, FAIM2, TAC1, SV2A, GABRB1, CDH18, BIN1, GRIN2B, TCAF1, NSF, RAB3C, ADCY1, SOX10, SNCB, ENO2, RTN4, KIF13A, CRACD, BCL11A, CHN2, SLC8A1, GABRB3, NALF1, NTRK3, CACNA1B, NXPH1, PLEKHB1, MBNL2, SLC25A13, HIVEP3, DOCK1, RHOBTB3, SLCO3A1, USP11, RNF144A, KAT2B, KCNMA1, TXNIP, RPS6KA5, KCNH1, SGCD, PAK3, MEF2C, WWOX, BASP1, SNAP91, NOS1, RNF130, KHDRBS2, CADM1, DST, MGAT4C, C2CD5, KCNMB4, CDK14, PACSIN1, RALGDS, SHTN1, WASF3, OPCML, AOPEP, CMTM5, EPB41L2, CCSER1, PMEPA1, MVB12B, PRKD1, GARNL3, UNC5C, LRRC4C, APBB2, NRG1, AMER2, ABHD2, NCAM2, PKIA, VRK2, RNF220, DLGAP2, PGAP1, LAMP1, SRP9, ANKIB1, PHLDB1, THRB, BEX2, ACYP2, PNMA8A, ARAP2, RNF13, UBE2R2, RAPGEF4, KLC1, CDKN1C, TRIM2, PDE1C, CAMTA1, NDRG3, KLHL29, PSEN1, CDC14B, CERS6, CAP2, NCOA7, SLC44A5, LMTK1, SPTLC2, TMEM165, CLIP2, MAG, MAN2A1, SARAF, CACNG8, UCHL1, ARL6IP1, CTNNA1, GRM3, PLPP3, HSP90AB1, SST, GRIN3A, TLE4, FOCAD, SNAP25, LPAR1, HGSNAT, CDH13, MYO16, PPP1R12B, PEX5L, TMEM132B, DKK3, CLIC4, CACNA1E, GRIA2, LIMCH1, RNASE1, DYNLL2, LUZP2, ITCH, STMN4, VPS35L, GPRASP1, DCX, KCNQ3, SEMA3B, ARL4C, ABCA8, BCL11B, ARHGAP21, RCAN2, PREX1, SDK1, TTYH1, DLG1, PAQR8, SASH1, FOXO1, MYO1E, ARHGEF2, TBL1X, PPP2R2B, POLR2F, GPR37, FAXDC2, NDRG1, ATP6V0A1, HOMER1, LRRFIP1, DCLK1, MBNL1, VAMP2, STXBP5L, DIP2B, CPQ, TCF4, AGBL4, DPYD, PLAGL1, CDH9, ENOSF1, MAL, GRIA3, CDK19, CACNG2, TOX2, KLF12, BAZ2B, ATP9A, SYP, CNTN4, NMNAT2, NDRG4, NEGR1, CELF5, CLMN, TSPAN13, PRRT2, KCNB2, MYO9B, SPOCK2, TMBIM6, SOX8, B4GAT1, RNF149, ADGRL3, PRKCE, TIAM1, WNK1, SVOP, UGT8, NCAM1, SHROOM4, C8orf34, PARP8, EIF4G2, SEMA4D, STRBP, NRXN2, MOG, AGAP1, OLIG2, MEGF9, TTYH2, NPC1, DPP10, UNC5D, LRRC7, ZDHHC9, PHACTR1, CNTNAP5, EPB41L1, ITPKB, JAM3, CDH2, PICALM, FLRT2, SCN3B, TMTC4, LHX6, PDE4B, RYR2, CREB5, USP22, SHANK2, ITGA2, ADCY2, VAT1L, SNTG1, HIPK2, NEDD4L, ST8SIA5, SECISBP2L, SLC48A1, ARHGEF10, ALDOC, MEIS2, CLVS2, ELOVL1, CSRNP3, ARL15, SOX6, OSBPL6, NKAIN3, BEX4, MCTP1, DENND5A, ELL2, CD81, VCAN, MAP1B, ATP6V1B2, MARK1, SH3GL3, UBE2E2, PPP1R16B, SNRPN, TAFA2, SLC39A11, GNAL, ZBTB20, QKI, GFOD1, SORBS2, CLDND1, ATP2B2, DNAJC6, NAP1L3, TMEM35A, ACSL1, ZNF385B, EPHA5, NDE1, SNX1, PLD1, CRYAB, DDR1, FHIT, CAMK2G, ATCAY, LRRC8B, ATRX, RFTN2, CSMD3, DNER, SUN2, ATP8A2, MYCBP2, KIF1B, CCK, SLC44A1, ERBIN, SCN2A, RBMS3, NRXN3, RBFOX3, S100B, ADRA1A, GJB1, DAB1, SATB1, WDFY2, PLA2G4C, PLD5, CPEB3, MT3, SUSD4, RNF150, RAD51B, OLFM1, GRM7, PTPRG, SEMA6D, GOLGA7, GPRC5B, ENPP2, RIPOR2, ANK1, TSC22D4, FMNL2, GAD1, GALNT18, ABAT, FGF1, RPS6KA2, SGMS1, RALYL, PJA2, GRIN1, GPR155, KLHL32, TPPP, TJP2, CELF2, KLHL4, PTGDS, CACNB4, TUBB4A, OLIG1, DNM2, GRID2, ADD2, CHST9, LRRTM4, PKP4, CADPS, ATP10B, FGF13, TMEM87A, CAMK1D, HSPA1A, GNAI1, PCDH9, GRK3, TMEM59, MAP2, RBFOX1, SLC1A3, NPTN, RGS7, CNP, SERINC5, SYT1, BMPR2, FADS1, NTNG1, RASGRP3, RORA, PPFIA2, HAPLN1, GABRG3, NXPH2, ZCCHC24, VSTM2L, TMEM130, DLGAP1, EDIL3, RTN1, ZHX2, GPI, FNBP1, KIF5A, ELMO1, CACNB2, ACTN4, RDX, SPATA13, FRMD5, ANKRD30BL, CECR2, CTNNA2, PRKCB, SYNGR3, NKAIN2, ARX, RNF145, PATJ, PPP1R14A, PNMA2, ZMAT4, FAM124A, RAB3B, WLS, RERG, FBXL17, PTPRB, USP54, LIPA, SEMA6A, ABLIM2, NSMCE2, NBEA, FAR1, EYA4, FBXO7, SLC38A1, NR2F1, OPALIN, ATM, KCNC2, SCN2B, GAB2, MARCKSL1, SHC3, SCG2, CBR1, REEP5, FOXN2, KIAA1217, MPPED2, ATP8A1, COL4A5, GRIK1, ADGRV1, SOD1, SLC12A5, KIRREL3, SLC9A6, SRGAP3, RETREG1, PDGFD, HERC1, MTUS1, PTN, HCN1, TMEM63A, PDE4DIP, CNTN1, PLCL1, C10orf90, EFNA5, TSPYL2, SLC9A7, LANCL1, TF, TENM1, ATP2A2, TRHDE, TTLL7, NETO2, GNAI2, SLC5A11, RAD21, TENM2, MSRA, FUT8, AGTPBP1, STK39, SLC24A3, NCOA2, POGZ, KCNB1, KANK1, ADGRL2, NLK, SNX29, SLC6A1, MT-ND1, NPTXR, PLEKHA5, FAM110B, CNDP1, ELAVL2, ADGRL1, SORCS3, NEO1, CPM, AGPAT4, RASAL2, PTBP2, HSPA2, SPOCK3, GNAO1, PLLP, REV3L, HHIP, CACNA2D3, GNAS, PACS2, APOD, FDFT1, TTC3, MPPED1, SETBP1, PAM, PLD3, AHI1, DPP6, FA2H, PEG3, SLC2A13, SULT4A1, BTBD3, WSB1, PRKAR1B, GPC6, SGCZ, SLC22A15, NCALD, FGF12, SLC27A1, SPTAN1, ECE2, CCP110, CACNA2D1, PLPPR5, PRXL2A, CDH12, PDE10A, CNNM1, GAB1, GUCY1B1, AK5, MOB3B, SMARCA2, NTRK2, RNF11, CDH20, EGFR, CALY, SSH2, P2RX7, RYBP, PXK, TMSB4X, IGF1, CALM1, BEX3, NCDN, DAAM1, TYRO3, KCNJ3, EXT1, PAK5, ZBTB16, KIT, PRKAR2B, SGK3, FRMD4A, MOBP, SCD5, NCKAP5, SERINC1, ANLN, CDK6, SLC9A9, HS6ST3, PDE8A, SORCS1, GPM6A, CNTNAP2, PTPRD, CAMK2B, CYFIP2, GRIP2, HPCAL1, KIFAP3, EHBP1, SUPT3H, FTH1, GNG7, HHATL, SYNPR, CLDN11, CDK18, GABRA4, HSP90AA1, CARNS1, ATP1B2, NREP, CNR1, TMTC1, PTPRM, LHPP, GLDN, PPP3CA, SCD, KCNH8, TENM3, MYRIP, MAGI3, SIK3, GSN, THY1, DLC1, RAB10, TRIO, BSN, HTRA1, GLUL, SPINT2, ATP1A1, VSNL1, NT5DC1, MYO1D, NLGN4X, PTPRO, ASPA, SCMH1, WNK2, SEZ6L2, ERBB4, CSMD1, DOCK10, TOX, SHISA6, PDE1A, IQGAP1, SYBU, MYRF, PDE8B, RABGAP1L, ATG4C, NRCAM, GATM, KCNJ6, CERS2, ERBB3, COBL, NLGN1, SYN2, DOCK3, PCSK6, KCTD16, REEP1, TMEM132D, TRPM3, OTUD7A, SGIP1, SLIT2, ACSL3, CLASP2, KCNAB1, MAP7, RAB3A, PGM2L1, STMN3, PREPL, CADM3, BICD1, EIF4A2, SYN1, GRIA1, SIPA1L1, RUNX1T1, NRXN1, ZNF483, ATRNL1, DGKI, RTN3, CTNNA3, TSC22D1
